Gene lists read by software from the paper's tables and supplementary files (Rummagene). Names were converted to human gene symbols, whatever the organism studied; row order is not kept.

Genes (16): AICDA, BPIFA1, CALCB, CCL20, CD177, DMBT1, GZMK, ITLN1, KCNA6, KRT14, LTF, MEF2B, MSLN, PLA2G2D, PRG2, TIGIT
Column: viruses-15-02198.nxml--Gene
Caption: top-up-regulated and top-down-regulated DEGs in detail; the results are shown in Figure 1 and **Table 3**  Top 20 up-regulated DEGs in the lungs of IAV-infected mice (21 dpi) compared with control miceIghv14-2AICDAGZMKTIGITPRG2KRT14ALOX12EITLN1LTFDMBT1CCL20BPIFA1Igkv5-48MEF2BCD177CALCBKCNA6MSLNPLA2G2DH2-EB2

Paper: PMC10675624
